Source: Rummagene, which extracts columns of genes from supplementary tables. Genes are given as human symbols even where the study used another organism, and not in the table's order.

Genes (21): ABCA1, AKR1C4, APOB, CELSR2, CYP2C9, DOCK7, FADS2, GCKR, HNF1A, JMJD1C, LIPC, LPA, LPL, MAFB, MLXIPL, MPV17L, PDXDC1, PSMG1, TIMD4, TM6SF2, ZPR1
Column: 12967_2023_4202_MOESM1_ESM.docx-1-Nearby_Gene_s
Caption: Figure **1**  Additional file 1: Table S1. Details of studies and datasets used for Two-sample Mendelian randomization analyses. Table S2. Characteristics of the selected genetic instruments for omega-3 fatty acids. Table S4. Clustered causal estimates of omega-3 fatty acids on potential intermediate risk factors. Table S5. Multivariable Mendelian randomization analyses estimating the direct effects of omega-3 fatty acids on T2DM, conditioning on intermediate risk factors. Fig S1. Scatter plot for the genetic liability of omega-3 fatty acids on type 2 diabetes. Fig S2. Radial plots of estimates between omega-3 fatty acids and triglycerides in Cluster 2

Paper: PMC10249205
